Paper: PMC10842385
Gene lists read by software from the paper's tables and supplementary files (Rummagene). Names were converted to human gene symbols, whatever the organism studied; row order is not kept.

Column: nihms-1941869.nxml--REAGENT_or_RESOURCE
Genes (120): ADCYAP1R1 ADORA1 ADORA2A ADORA2B ADORA3 ADRA1A ADRA1B ADRA1D ADRA2A ADRA2B ADRA2C ADRB1 ADRB2 ADRB3 APLNR AVPR1A AVPR1B AVPR2 BDKRB2 BRS3 CALCR CALCRL CCKAR CCKBR CHRM1 CHRM2 CHRM3 CHRM4 CHRM5 CNR1 CRHR1 CRHR2 CXCR4 DRD1 DRD2 DRD3 DRD4 DRD5 EDNRA EDNRB GABBR1 GABBR2 GALR1 GALR2 GALR3 GCGR GHRHR GIPR GLP1R GLP2R GPBAR1 GPR52 GRM1 GRM2 GRM3 GRM4 GRM5 GRM6 GRM7 GRM8 GRPR HCRTR1 HCRTR2 HRH1 HRH2 HRH3 HTR1A HTR1B HTR1D HTR1E HTR1F HTR2A HTR2B HTR2C HTR4 HTR5A HTR6 HTR7 KISS1R MC1R MC3R MC4R MC5R MRAP MTNR1A MTNR1B NPFFR1 NPY1R NPY2R NPY4R NPY5R NTSR1 OPRD1 OPRK1 OPRL1 OPRM1 OXGR1 OXTR PTGDR PTGDR2 PTGER1 PTGER2 PTGER3 PTGER4 PTH1R PTH2R RAMP1 SCTR SSTR1 SSTR2 SSTR3 SSTR4 SSTR5 SUCNR1 TACR1 TACR2 TACR3 TBXA2R VIPR1 VIPR2

Column: NIHMS1941869-supplement-2.xlsx-Heatmap-HGNC_gene_symbol; NIHMS1941869-supplement-2.xlsx-Raw_Data-HGNC_gene_symbol
Genes (116): ADCYAP1R1 ADORA1 ADORA2A ADORA2B ADORA3 ADRA1A ADRA1B ADRA1D ADRA2A ADRA2B ADRA2C ADRB1 ADRB2 ADRB3 APLNR AVPR1A AVPR1B AVPR2 BDKRB2 BRS3 CALCR CALCRL CCKAR CCKBR CHRM1 CHRM2 CHRM3 CHRM4 CHRM5 CNR1 CRHR1 CRHR2 CXCR4 DRD1 DRD2 DRD3 DRD4 DRD5 EDNRA EDNRB GALR1 GALR2 GALR3 GCGR GHRHR GIPR GLP1R GLP2R GPBAR1 GPR52 GRM1 GRM2 GRM3 GRM4 GRM5 GRM6 GRM7 GRM8 GRPR HCRTR1 HCRTR2 HRH1 HRH2 HRH3 HTR1A HTR1B HTR1D HTR1E HTR1F HTR2A HTR2B HTR2C HTR4 HTR5A HTR6 HTR7 KISS1R MC1R MC3R MC4R MC5R MTNR1A MTNR1B NPFFR1 NPY1R NPY2R NPY4R NPY5R NTSR1 OPRD1 OPRK1 OPRL1 OPRM1 OXGR1 OXTR PTGDR PTGDR2 PTGER1 PTGER2 PTGER3 PTGER4 PTH1R PTH2R SCTR SSTR1 SSTR2 SSTR3 SSTR4 SSTR5 SUCNR1 TACR1 TACR2 TACR3 TBXA2R VIPR1 VIPR2

Column: NIHMS1941869-supplement-4.xlsx-GPCR_Alignment_Manual-Unnamed_1
Genes (284): ACKR1 ACKR2 ACKR3 ACKR4 ACKR5 ADORA1 ADORA2A ADORA2B ADORA3 ADRA1A ADRA1B ADRA1D ADRA2A ADRA2B ADRA2C ADRB1 ADRB2 ADRB3 AGTR1 AGTR2 APLNR AVPR1A AVPR1B AVPR2 BDKRB1 BDKRB2 BRS3 C3AR1 C5AR1 C5AR2 CCKAR CCKBR CCR1 CCR10 CCR2 CCR3 CCR4 CCR5 CCR6 CCR7 CCR8 CCR9 CCRL2 CHRM1 CHRM2 CHRM3 CHRM4 CHRM5 CMKLR1 CMKLR2 CNR1 CNR2 CX3CR1 CXCR1 CXCR2 CXCR3 CXCR4 CXCR5 CXCR6 CYSLTR1 CYSLTR2 DRD1 DRD2 DRD3 DRD4 DRD5 EDNRA EDNRB F2R F2RL1 F2RL2 F2RL3 FFAR1 FFAR2 FFAR3 FFAR4 FPR1 FPR2 FPR3 FSHR GALR1 GALR2 GALR3 GHSR GNRHR GPBAR1 GPER1 GPR101 GPR119 GPR12 GPR132 GPR135 GPR139 GPR141 GPR142 GPR146 GPR148 GPR149 GPR15 GPR150 GPR151 GPR152 GPR153 GPR160 GPR161 GPR162 GPR17 GPR171 GPR173 GPR174 GPR176 GPR18 GPR183 GPR19 GPR20 GPR21 GPR22 GPR25 GPR26 GPR27 GPR3 GPR31 GPR32 GPR33 GPR34 GPR35 GPR37 GPR37L1 GPR39 GPR4 GPR42 GPR45 GPR50 GPR52 GPR55 GPR6 GPR61 GPR62 GPR63 GPR65 GPR68 GPR75 GPR78 GPR82 GPR83 GPR84 GPR85 GPR87 GPR88 GRPR HCAR1 HCAR2 HCAR3 HCRTR1 HCRTR2 HRH1 HRH2 HRH3 HRH4 HTR1A HTR1B HTR1D HTR1E HTR1F HTR2A HTR2B HTR2C HTR4 HTR5A HTR6 HTR7 KISS1R LGR4 LGR5 LGR6 LHCGR LPAR1 LPAR2 LPAR3 LPAR4 LPAR5 LPAR6 LTB4R LTB4R2 MAS1 MAS1L MC1R MC2R MC3R MC4R MC5R MCHR1 MCHR2 MLNR MRGPRD MRGPRE MRGPRF MRGPRG MRGPRX1 MRGPRX2 MRGPRX3 MRGPRX4 MTNR1A MTNR1B NMBR NMUR1 NMUR2 NPBWR1 NPBWR2 NPFFR1 NPFFR2 NPSR1 NPY1R NPY2R NPY4R NPY5R NTSR1 NTSR2 OPN1LW OPN1MW OPN1SW OPN3 OPN4 OPN5 OPRD1 OPRK1 OPRL1 OPRM1 OXER1 OXGR1 OXTR P2RY1 P2RY10 P2RY11 P2RY12 P2RY13 P2RY14 P2RY2 P2RY4 P2RY6 P2RY8 PRLHR PROKR1 PROKR2 PTAFR PTGDR PTGDR2 PTGER1 PTGER2 PTGER3 PTGER4 PTGFR PTGIR QRFPR RHOD RXFP1 RXFP2 RXFP3 RXFP4 S1PR1 S1PR2 S1PR3 S1PR4 S1PR5 SSTR1 SSTR2 SSTR3 SSTR4 SSTR5 SUCNR1 TAAR1 TAAR2 TAAR5 TAAR6 TAAR8 TAAR9 TACR1 TACR2 TACR3 TBXA2R TRHR TSHR UTS2R XCR1
